Paper: PMC9092947
Gene lists read by software from the paper's tables and supplementary files (Rummagene). Names were converted to human gene symbols, whatever the organism studied; row order is not kept.

Column: DataSheet1.docx-0-Gene
Caption: Click here for additional data file
Genes (67): TPBG, NRN1, F2, MOG, CADM2, F10, CST3, AKT1, MMP2, PLD4, KLK6, PTPRF, CADM1, NRXN2, C8B, PGLYRP2, GPX3, CD248, SERPINA5, LYVE1, GANAB, MYOC, CDH8, RNASE1, FGL2, APP, KLKB1, CANT1, CHRDL1, APLP1, ATRN, C1QTNF4, VTN, NID1, SOD1, NEGR1, ICAM2, SEMA7A, ADGRL3, NUCB1, C2, SELL, VSTM2B, CLSTN1, FGG, MGAT1, C7, CACNA2D1, LAMP1, NELL2, CLSTN3, CRTAC1, NRCAM, AFM, C6, CHI3L2, APLP2, FGA, WFDC2, FAM3C, SDF4, FBLN5, ECM1, CFH, RNASET2, C8G, IGSF8

Column: DataSheet1.docx-1-Gene
Caption: Click here for additional data file
Genes (42): MOG, CACNA2D1, FGA, CD248, MYOC, ICAM2, C6, RNASET2, LYVE1, PGLYRP2, CLSTN3, SOD1, C8G, CADM2, ADGRL3, SERPINA5, AKT1, IGSF8, NRN1, MGAT1, C8B, VSTM2B, APLP2, LAMP1, RNASE1, C1QTNF4, F10, CHI3L2, SDF4, PLD4, SEMA7A, CHRDL1, PTPRF, FGL2, GANAB, CDH8, WFDC2, KLK6, TPBG, FGG, SELL, NRXN2

Column: DataSheet1.docx-2-Gene
Caption: Click here for additional data file
Genes (22): CFI, CLU, FETUB, CDH5, LYZ, RBP4, AHSG, FN1, MMP2, COLEC11, C8G, CFH, CD93, PCSK9, C3, ORM2, FUCA2, NAGLU, LTBP1, CFHR1, COL18A1, CFHR3

Column: DataSheet1.docx-3-Gene
Caption: Click here for additional data file
Genes (14): CFH, PCSK9, COLEC11, LTBP1, COL18A1, CFHR3, RBP4, ORM2, CDH5, CFHR1, NAGLU, FUCA2, CD93, FN1

Column: fgene-13-892491.nxml--GeneID
Caption: to the CSF differential protein: CFH, C8B, NRCAM, VTN, C7, NID1, KLKB1, C8G, GPX3 (**Table 3**)  Genetic mutations identical to the CSF and serum differential protein. (Fold change = 1.2)ENSG00000000971.15C8BNRCAMVTNC7NID1KLKB1C8GGPX3LTBP1FN1CD93AHSGPCSK9COL18A1CFI
Genes (15): CD93, C7, COL18A1, VTN, GPX3, NID1, FN1, C8B, KLKB1, CFI, PCSK9, C8G, LTBP1, NRCAM, AHSG
